Source: Rummagene, which extracts columns of genes from supplementary tables. Genes are given as human symbols even where the study used another organism, and not in the table's order.

Genes (28): C14orf93 DHRS13 EIF4A2 ELP1 FAM117B FDFT1 FGL1 HIF1A HLF HNRNPA2B1 HNRNPC HNRNPLL HSPA8 HSPD1 HSPE1 IRF2BP2 MATR3 MGME1 NAB2 NFE2L2 NUCLEOLIN POLR1B RNF43 SREBF2 SRSF3 TFDP1 TGFBR2 TRA2B
Column: v1.xml-Table_1-Gene_Symbol

Paper: PMC12310156
